Paper: PMC11414187
Gene lists read by software from the paper's tables and supplementary files (Rummagene). Names were converted to human gene symbols, whatever the organism studied; row order is not kept.

Column: 12974_2024_3198_MOESM2_ESM.xlsx-KW_test_results-cytokine_chemokine; 12974_2024_3198_MOESM2_ESM.xlsx-Corrected_DunnPosthocs-gene
Genes (14): CXCL10 CCL2 IL15 TNF IL5 IL9 IL6 CCL5 CALCA IL10 IL7 IL2 IL13 IL17A

Column: 12974_2024_3198_MOESM2_ESM.xlsx-heatmap_data-cytokine_chemokine
Genes (15): CCL5 IL15 TNF IL5 IL4 IL2 CXCL10 IL7 IL13 CALCA CCL2 IL6 IL10 IL9 IL17A
